Paper: PMC9679647
Source: Rummagene, which extracts columns of genes from supplementary tables. Genes are given as human symbols even where the study used another organism, and not in the table's order.

Column: Table_4.xlsx-Sheet1-Unnamed_1
Caption: Click here for additional data file
Genes (564): ABCB1, ABI1, ABL1, ABL2, ACIN1, ACSL3, ACVR1, ADAMTS12, ADRB3, AFDN, AFF3, AFF4, AKAP9, AKT1, AKT2, ALK, ALPK2, AMER1, ANK3, APC, APCS, ARHGAP26, ARHGEF12, ARID1A, ARID1B, ARID2, ARNT, ARTN, ASPSCR1, ASXL1, ATM, ATP1A1, ATP2B3, ATR, ATRX, AXIN1, B2M, BACE2, BAP1, BARD1, BCL11A, BCL11B, BCL3, BCL6, BCL7A, BCL9, BCORL1, BCR, BEND3, BIRC3, BLM, BMP7, BMPR1A, BRAF, BRCA1, BRCA2, BRD3, BRD4, BRIP1, BUB1B, CACNA1D, CAMTA1, CANT1, CANX, CARD11, CARS1, CASP8, CBFA2T3, CBFB, CBLB, CCDC6, CCNB1IP1, CCND2, CCND3, CCNE1, CD226, CD74, CD79B, CD93, CDC7, CDC73, CDH1, CDH10, CDH11, CDH6, CDK12, CDK4, CDK6, CDKN1B, CDKN2A, CEBPA, CELSR1, CEP43, CEP89, CHCHD7, CHD4, CHEK2, CHIC2, CIC, CIITA, CLIP1, CLTC, CLTCL1, CNTRL, COL1A1, COX6C, CREB1, CREB3L2, CREBBP, CRTC1, CRTC3, CSF3R, CTCF, CTNNB1, CUL1, CUX1, CYLD, DAZAP1, DCAF4L2, DCSTAMP, DCTN1, DDB2, DDIT3, DDR2, DDX10, DDX3X, DDX5, DEFB126, DEFB132, DICER1, DNAJB1, DNM2, DNMT3A, DOCK8, DPYD, DROSHA, DYNC1H1, EBF1, ECT2L, EGFR, EIF3E, ELF4, ELL, ELN, EML4, EP300, EPS15, ERBB2, ERBB3, ERBB4, ERC1, ERCC1, ERCC3, ERCC4, ERG, ESR1, ETNK1, ETV1, ETV6, EXT1, EXT2, EZH2, EZR, FAM131B, FANCA, FANCC, FANCD2, FANCE, FANCG, FAT1, FAT4, FBXO11, FBXW7, FCRL4, FEV, FGFR1, FGFR2, FGFR3, FH, FHIT, FIGN, FIP1L1, FLCN, FLI1, FLT3, FLT4, FNBP1, FOXA1, FOXO1, FOXO3, FOXO4, FOXP1, FUBP1, FUS, FUT9, FZR1, GABRG1, GAS7, GNA11, GNAQ, GNAS, GOLGA5, GOPC, GPC3, GPHN, GRIN2A, GRM3, GSTP1, H3-3B, H3C11, HERPUD1, HEY1, HIF1A, HIP1, HK3, HLA-A, HLA-DRB1, HMGA2, HNF1A, HOOK3, HOXA9, HOXC13, HSP90AA1, HSP90AB1, HSPA4, HSPA5, HSPA8, IDH1, IKBKB, IKZF1, IL21R, IL6ST, IL7R, IRF4, ITK, JAK1, JAK2, JAZF1, JUN, KAT6A, KAT6B, KCNJ5, KDM5A, KDM6A, KDR, KDSR, KEAP1, KIAA1549, KIF5B, KIT, KLF6, KLHDC7A, KMT2A, KMT2C, KMT2D, KNL1, KRAS, KRTAP22-2, KTN1, LASP1, LCP1, LEF1, LHCGR, LHFPL6, LIFR, LIG3, LMO1, LMO2, LPP, LRIG3, LRP1B, LYL1, LZTR1, MALT1, MAML2, MAP1S, MAP2K1, MAP2K2, MAP2K4, MAP2K7, MAP3K1, MAP3K13, MAPK1, MAX, MDM2, MDM4, MECOM, MED12, MET, MITF, MLF1, MLH1, MLH3, MLLT1, MLLT10, MLLT3, MLLT6, MRTFA, MSH2, MSH3, MSH6, MSI2, MSN, MTCP1, MTHFR, MTOR, MUC12, MUC4, MUTYH, MYB, MYC, MYCN, MYD88, MYH11, MYH9, MYO5A, MYO7B, NACA, NBN, NCOA1, NCOA2, NCOA4, NCOR1, NCOR2, NDRG1, NEK6, NF1, NF2, NFATC2, NFE2L2, NFIB, NFKB2, NFKBIE, NIN, NONO, NOTCH1, NOTCH2, NPAP1, NPM1, NRG1, NRXN2, NSD1, NSD2, NSD3, NT5C2, NTRK1, NTRK3, NUDT17, NUMA1, NUP214, NUP98, NUTM1, OMD, OR14A16, OR2T2, OR52H1, OR52N5, OR5H14, OTOP1, PAFAH1B2, PALB2, PAX3, PAX5, PAX7, PAX8, PBRM1, PBX1, PCDHA3, PCDHA4, PCDHA8, PCDHB15, PCDHB16, PCDHB3, PCDHB7, PCM1, PCSK7, PDE4DIP, PDGFB, PDGFRA, PDGFRB, PDIA3, PHF6, PHOX2B, PICALM, PIK3CA, PIK3R1, PIM1, PLAG1, PLCG1, PLOD1, PML, PMS1, PMS2, POLE, POLE4, POT1, PPARG, PPFIBP1, PPP2R1A, PRCC, PRDM1, PRDM16, PRF1, PRKAR1A, PRKDC, PRRX1, PRX, PTCH1, PTEN, PTK6, PTPN11, PTPN13, PTPRB, PTPRC, PTPRK, PWWP2A, RABEP1, RAC1, RAD21, RAD51B, RAD51C, RAF1, RALGDS, RANBP17, RANBP2, RAP1GDS1, RARA, RB1, RBM10, RBM15, RECQL4, REL, RET, RHOA, RMI2, RNF213, RNF43, RNMT, ROS1, RPL5, RPN1, RSPO2, RSPO3, RUNX1, RUNX1T1, RYR3, SBDS, SCAF4, SDC4, SDHAF2, SDHB, SDHC, SEC14L2, SEC14L3, SEC31A, SEC63, SET, SETBP1, SETD2, SF3B1, SGO2, SH2B3, SH3GL1, SHTN1, SLC34A2, SLC45A3, SLTM, SMAD2, SMAD3, SMAD4, SMARCA4, SMARCB1, SMARCD1, SMARCE1, SMO, SND1, SOCS5, SPECC1, SPEN, SPOP, SRC, SRGAP3, SRSF2, SRSF3, SS18, SS18L1, STAG2, STAT3, STAT5B, STIL, STRN, SUFU, SUZ12, SYK, TAF15, TAL1, TBC1D9, TBL1XR1, TBX18, TBX3, TCERG1, TCF12, TCF3, TCF7L2, TERT, TET1, TET2, TFE3, TFEB, TFG, TFPT, TFRC, TGFBR2, THRAP3, TMPRSS2, TNFAIP3, TNFRSF14, TOP1, TP53, TPM4, TPR, TRAF7, TRIM24, TRIM33, TRIOBP, TRIP11, TRRAP, TSC1, TSC2, TSHR, TTL, U2AF1, UBR5, UGT1A1, UGT1A3, UGT1A6, UGT1A8, USP6, USP8, VHL, VTI1A, WDCP, WNT16, WRN, WT1, WWTR1, XPC, XPO1, XRCC1, YWHAE, ZAN, ZBED4, ZBTB16, ZCCHC8, ZFHX3, ZFHX4, ZNF112, ZNF2, ZNF331, ZNF384, ZNF521, ZNF737, ZNF793, ZRSR2
